Source: Rummagene, which extracts columns of genes from supplementary tables. Genes are given as human symbols even where the study used another organism, and not in the table's order.

Genes (104): ABCC1, ABHD3, ACSL3, ACSS3, ADAM9, ADAMTS3, ADGRL3, AFF4, ANXA3, APBA1, APOL3, ARHGEF9, ARID2, ATF7IP, ATG2B, CPSF6, DEUP1, DMGDH, DNAI7, DPY19L1, EMILIN2, ENPP1, EPDR1, EYA2, FAM169A, FBXL2, FBXL4, FBXW7, FOXO1, G6PD, GGACT, GMCL1, GNB4, GRSF1, IMPA2, INPP4A, INSR, ITPR2, KBTBD12, KDM3B, KIAA0319L, KIAA1328, KIDINS220, KIF13B, KMT2C, LCK, LMLN, LNPK, LONP2, LPAR3, LRBA, LTF, LVRN, MAG, MAP7, MED7, MEMO1, MORC3, NARS2, NFATC2, NFIB, NRG1, PARP8, PDCD4, PDE7A, PDGFD, PDZRN3, PER3, PLEKHS1, PNPLA8, PSD3, PTK2, PTPRT, RAB3IP, RASGRF2, RDH10, RERG, ROR1, RPL17, RPS6KA6, RSPO3, RTCA, SBF2, SETBP1, SHANK2, SLC11A2, SLC6A14, SLCO5A1, SORL1, ST3GAL6, TAP2, TBC1D22A, TLK2, TRIM2, TRIP12, TRMT2B, TRPS1, UBA5, UBR2, VCAN, VTI1A, YY1AP1, ZFYVE16, ZNF248
Column: Table1.xlsx-diff-315d-vs-7d_pval_0_05_FC_2-gene

Paper: PMC13245996
